Paper: PMC11180426
Source: Rummagene, which extracts columns of genes from supplementary tables. Genes are given as human symbols even where the study used another organism, and not in the table's order.

Column: v319.xml-Table_3-Target
Genes (6): TACSTD2, ERBB2, TNFRSF8, CD33, CD19, TNFRSF17
